Paper: PMC13489951 (part 4 of 9)
Source: Rummagene, which extracts columns of genes from supplementary tables. Genes are given as human symbols even where the study used another organism, and not in the table's order.

Column: 41586_2026_10703_MOESM3_ESM.xlsx-ST9-Unnamed_33
Genes (1678): ABCA1, ABCA6, ABCA8, ABCB11, ABCC12, ABCC6, ABHD2, ABLIM2, ABLIM3, ABR, ABTB1, ABTB2, ACIN1, ACKR3, ACOT7, ACOX2, ACSL1, ACSL3, ACSM5, ACTL7B, ACTR2, ACTR3, ACVR2A, ACVRL1, ADA2, ADAD2, ADAM17, ADAM19, ADAM7, ADAMTS14, ADAMTS17, ADAMTS20, ADAMTSL1, ADAP1, ADAT3, ADCK2, ADCY7, ADCY8, ADCY9, ADGRA2, ADGRF1, ADGRL2, ADGRL4, ADORA2A, ADORA2B, ADPRH, ADRA1D, ADRA2A, ADRB1, ADTRP, AFF4, AGK, AGPAT4, AGR2, AGR3, AGRP, AGTPBP1, AHNAK, AHR, AK2, AK4, AK5, AKAP13, AKAP7, AKIRIN2, AKT3, ALCAM, ALDH1A1, ALDH3A2, ALDH9A1, ALG10B, ALG5, ALG9, ALOX12B, ALOX5, ALOX5AP, ALPP, AMBP, AMMECR1L, AMPH, AMZ1, ANK3, ANKDD1A, ANKHD1, ANKRD13D, ANKRD37, ANKRD55, ANKRD7, ANKS1B, ANKS6, ANO5, ANO6, ANXA1, ANXA10, AP1AR, AP1S3, AP4E1, AP4S1, AP5B1, APBB1IP, APBB2, APH1B, APLP2, APOBEC3A, APOL3, AQP8, AQP9, ARAP1, ARHGAP12, ARHGAP17, ARHGAP18, ARHGAP20, ARHGAP25, ARHGAP26, ARHGAP27, ARHGEF10L, ARHGEF17, ARHGEF2, ARHGEF26, ARHGEF28, ARHGEF3, ARID3B, ARK2C, ARL14EPL, ARL4A, ARL5A, ARL5C, ARRDC4, ARSJ, ASAH1, ASAH2, ASB7, ASCC1, ASGR1, ASIC4, ASIP, ASXL1, ATAD1, ATF1, ATM, ATP10B, ATP1B2, ATP23, ATP2A3, ATP6V0A4, ATP6V0D2, ATP6V1C1, ATP6V1G1, ATP6V1H, ATP8B4, ATPAF2, ATRNL1, ATXN1, AUH, AURKB, AVL9, B3GALNT2, BACH1, BAIAP2, BANK1, BARX1, BASP1, BBS10, BBS12, BCL11A, BCL11B, BCL2, BCL2A1, BCL2L10, BCL3, BCL6, BCL9, BDH1, BEND5, BET1, BHLHA15, BIN1, BLM, BLNK, BLOC1S2, BLVRA, BMERB1, BMP5, BMPR1B, BOD1L2, BORCS5, BRCA2, BRI3, BTG1, C10orf105, C10orf67, C10orf95, C11orf42, C11orf58, C11orf86, C11orf97, C16orf78, C17orf67, C1QTNF1, C1QTNF7, C1S, C1orf53, C2, C21orf58, C2orf69, C4orf33, C5orf63, C9orf57, C9orf72, CACNA1A, CACNA2D1, CACNG1, CADM2, CAMK1, CAMK2D, CAMKK2, CAPN9, CARD19, CARM1, CARS2, CASP12, CASP8, CASQ2, CAST, CAT, CBFA2T3, CBLB, CCDC102B, CCDC112, CCDC134, CCDC146, CCDC149, CCDC152, CCDC170, CCDC177, CCDC6, CCDC69, CCDC71L, CCDC80, CCDC88C, CCDC91, CCDC93, CCL1, CCL2, CCL20, CCL23, CCN4, CCN6, CCND3, CCNG1, CCNG2, CCNJL, CCR2, CCT5, CD101, CD14, CD163, CD180, CD1D, CD200R1L, CD27, CD28, CD300E, CD300LB, CD36, CD38, CD3E, CD52, CD55, CD58, CD70, CD82, CD86, CDC42EP3, CDC42EP4, CDC42SE2, CDCA4, CDCP1, CDH18, CDH23, CDH7, CDK1, CDK13, CDK17, CDK5RAP2, CDKAL1, CDKN2A, CDKN2AIP, CDNF, CDYL, CEBPA, CEBPD, CELF2, CELSR1, CEP295, CEP295NL, CERS6, CES1, CES5A, CFAP20DC, CFAP58, CFAP91, CFAP92, CFAP95, CFAP97D1, CHAC1, CHML, CHN2, CHRNA6, CHRNA9, CHST15, CHST6, CHSY1, CIMAP1B, CIMAP2, CITED2, CLASP2, CLDN16, CLDN23, CLEC19A, CLEC7A, CLIC4, CLINT1, CLIP4, CLK3, CLMN, CLRN3, CLTC, CMAS, CMIP, CMKLR1, CMYA5, CNPY2, CNR2, CNST, COCH, COG3, COL11A1, COL25A1, COL3A1, COPS4, CORO1C, COTL1, COX7A2L, COX8C, CPB2, CPEB2, CPED1, CPLANE1, CPLX2, CPNE2, CPNE8, CPQ, CPSF2, CPSF6, CRABP1, CRB2, CREB1, CREB3L1, CREB3L2, CREG1, CRK, CRKL, CRTC1, CRYL1, CSNK1D, CTBS, CTH, CTLA4, CTNNA3, CTRC, CTSB, CTSD, CTSL, CTSV, CTXN3, CUBN, CUL2, CUL4A, CUL5, CUX1, CXCL11, CXCL12, CXCL2, CXCR4, CXXC5, CYB561, CYB5A, CYB5R4, CYP24A1, CYP26A1, CYP26B1, CYP2J2, CYP2R1, CYP51A1, CYP7B1, CYRIA, CYSLTR2, CYSTM1, CYTIP, DAAM1, DAPK1, DAPP1, DCDC1, DCLRE1C, DCUN1D5, DDIAS, DEFB1, DEFB136, DENND2D, DENND3, DENND4C, DENND6A, DEPDC1B, DGAT2, DGKZ, DHRS7B, DHX34, DHX57, DIPK2A, DIRAS2, DKK2, DLD, DLG1, DLGAP1, DMC1, DMRT1, DMRT3, DMTN, DMXL2, DNAAF9, DNAH1, DNAH17, DNAI3, DNAJA1, DNAJB1, DNAJB6, DNAJC10, DNAJC3, DNAJC5B, DNMT3A, DOCK10, DOCK2, DOCK5, DOK6, DPH3, DPYSL2, DRAM1, DSC1, DSCAML1, DST, DTNB, DTWD1, DUSP10, DUSP22, DUSP4, DUSP6, DYNC2I2, ECHDC1, EDDM3B, EDN1, EEA1, EED, EEF1A1, EEF2, EEF2K, EEIG2, EEPD1, EFNA5, EFR3A, EGF, EHD2, EHF, EIF4E3, EIF4G1, EIF4G3, EIF5, ELAC1, ELL, ELMO1, ELOVL5, EMP2, ENC1, ENO1, ENPEP, ENPP2, EPB41L1, EPB41L2, EPB41L3, EPC1, EPG5, EPHA2, EPS8L3, EQTN, ERBIN, ERCC3, ERG, ERGIC1, ERRFI1, ESF1, ESR1, ETAA1, ETF1, ETS1, ETS2, ETV3L, ETV4, EVI5, EVL, EXD1, EXO1, EXOSC7, EXT1, EYA1, EYA3, F12, F3, FAAP100, FABP7, FAM107B, FAM110D, FAM114A2, FAM117B, FAM120AOS, FAM135B, FAM184A, FAM193A, FAM209B, FAM20A, FAM20C, FAM216B, FAM241A, FAM8A1, FANCM, FAP, FAR1, FAR2, FARSB, FBN1, FBP1, FBXL20, FBXL5, FBXW2, FBXW7, FCER1G, FCGR3A, FCMR, FCN1, FCRL3, FCRL5, FEM1C, FGD4, FGF5, FGF6, FGFR1OP2, FGFR2, FGR, FHAD1, FILIP1L, FKBP15, FKTN, FLI1, FLNB, FLRT2, FLT1, FMC1, FMNL1, FMNL2, FMOD, FNDC1, FNDC3A, FNDC3B, FNIP2, FOSB, FOXC1, FOXK1, FOXK2, FOXN2, FOXO3, FOXP1, FOXQ1, FOXRED2, FPR3, FRAT2, FRMD3, FSD1L, FTL, FURIN, FXYD2, FXYD4, FYN, FYTTD1, G0S2, GAA, GABRA4, GABRB1, GAD2, GAK, GALM, GALNS, GALNT12, GALNT15, GALNT2, GALNT7, GALNTL5, GAN, GAS2L3, GAS7, GBA3, GBP6, GCH1, GCLC, GCNT1, GCNT2, GCSAML, GEN1, GFOD1, GFPT2, GGA2, GGTLC2, GIMAP7, GIMD1, GIN1, GK3, GK5, GLE1, GLYATL1, GM2A, GMDS, GMPPA, GNA14, GNAT3, GNB1L, GNPDA1, GNPDA2, GOLT1A, GPBP1, GPC5, GPCPD1, GPR15LG, GPR18, GPR183, GPR26, GPR33, GPR4, GPR88, GPRIN3, GPT2, GREB1, GRHL3, GSAP, GSE1, GSTP1, GTF2E1, GTF2H5, GTF2I, GTPBP2, GTSF1, GUCY2D, H1-2, H1-7, H3-3A, H6PD, HABP2, HACD4, HADHB, HAND1, HAS2, HAVCR2, HBP1, HBS1L, HCAR3, HCK, HDAC4, HDAC9, HEATR3, HECTD1, HELB, HELT, HEXIM2, HGF, HINT1, HIPK2, HIVEP3, HK2, HK3, HLA-DMB, HLA-E, HLCS, HMOX1, HNMT, HNRNPC, HNRNPLL, HOMER3, HOXB3, HS3ST1, HS3ST3A1, HS6ST1, HSH2D, HSPA5, HSPH1, HTR1F, HTR3D, HTR7, HVCN1, HYAL4, HYCC1, IBSP, ICAM2, IER2, IER3, IFI44L, IFITM10, IFNAR1, IFNAR2, IFNGR2, IGF2R, IGSF6, IKBKE, IL18, IL19, IL1A, IL1R1, IL1R2, IL1RAP, IL22RA2, IL37, IL6R, INHBB, INO80C, INPP5F, INSIG2, INSYN2B, INTS10, IPCEF1, IQGAP2, IRAK2, ITGAE, ITGAX, ITGB1, ITGB3BP, ITPA, ITPK1, ITPKA, ITPR2, ITPRID2, JAK2, JAKMIP2, JAML, JARID2, JCHAIN, JDP2, KANK1, KAT8, KAZN, KCNA2, KCNC3, KCNC4, KCNE1, KCNH7, KCNIP1, KCNJ2, KCNK10, KCNMB4, KCNN2, KCNN3, KCTD10, KCTD3, KCTD4, KDM1B, KDM8, KHDC1L, KIAA0232, KIAA0513, KIAA0825, KIAA1614, KIAA1958, KIF16B, KIF1B, KIF26B, KIF2A, KIF4B, KIF9, KIFC1, KITLG, KIZ, KLF2, KLF4, KLF6, KLF9, KLHL30, KLHL40, KLHL8, KREMEN1, KRT23, KRT39, KRT81, KYNU, LACC1, LANCL2, LAP3, LARP1, LCLAT1, LCP2, LDLR, LETM2, LGALS2, LGALS3, LGI1, LGMN, LHFPL2, LIFR, LILRB2, LILRB4, LIMD1, LIMS1, LIPA, LIPJ, LIX1, LMAN1L, LMNB1, LMO2, LOXL4, LPAR1, LPIN1, LPIN2, LPIN3, LPP, LRBA, LRCH1, LRFN5, LRG1, LRGUK, LRIG2, LRMDA, LRP1, LRRC25, LRRC63, LRRC70, LRRC8C, LRRFIP1, LRRN3, LRTM1, LSP1, LTA4H, LTBP1, LTBP4, LTC4S, LYN, LYPLAL1, LYST, LYZ, LYZL2, MACROH2A1, MAD1L1, MAF, MAFB, MAN2A1, MANBA, MAP3K13, MAP3K20, MAP3K3, MAP3K7CL, MAP3K8, MAPK1, MAPK13, MAPRE3, MARCO, MARVELD1, MAT2B, MB, MB21D2, MBOAT1, MBP, MC4R, MCF2L2, MCRIP2, MCTP1, MCU, MDFIC, MDGA2, MED13L, MED15, MED18, MED4, MEF2C, MEIOSIN, MEIS3, MEOX1, MEPE, MESP2, MET, METRNL, METTL21C, METTL4, METTL6, METTL9, MEX3C, MFAP4, MFGE8, MFSD2B, MGARP, MGAT5B, MGLL, MICAL2, MICU1, MILR1, MINK1, MKI67, MLANA, MLH3, MLIP, MLLT10, MLPH, MME, MMP17, MMP2, MMP27, MMS22L, MOCS3, MON1B, MPEG1, MPHOSPH6, MRPL11, MRPL15, MRPS10, MRPS18A, MRTFA, MS4A4A, MSANTD1, MSMO1, MSR1, MTAP, MTHFS, MTIF3, MTRF1, MTUS1, MUSK, MYLIP, MYO10, MYO3B, MYO5C, MYO9B, MYOF, NAB1, NACC2, NAMPT, NARS2, NCAPG2, NCBP3, NCEH1, NCF2, NCOA3, NCOR2, NCR1, NCR2, NCS1, NCSTN, NDRG3, NDUFAF5, NDUFB9, NECTIN4, NEDD4L, NEDD9, NEFL, NEIL3, NEK6, NEMF, NFAM1, NFIL3, NFKBIA, NFKBIZ, NGF, NID1, NLRP12, NLRP3, NMNAT2, NOCT, NOD2, NOS1, NOX3, NOX5, NPAS2, NPEPL1, NPIPA5, NPLOC4, NPW, NPY, NR2C1, NR3C1, NRBF2, NREP, NRIP1, NRIP3, NRP1, NRXN1, NSMCE2, NSUN7, NT5C2, NT5E, NTMT1, NTSR1, NUBP1, NUDC, NUDT16, NUP205, NUP42, NUPR1, NUS1, NUTM2A, NXF1, OAT, ODAD2, OIT3, OLAH, OLFML1, OLFML2B, OLIG3, OR10AD1, OR11G2, OR2B11, OR4N4, OR52K2, OR52W1, OR5H15, OR9A4, ORC3, OSBPL11, OSBPL5, OSBPL8, OSBPL9, OSR1, OTOL1, OTOS, OTUD1, OXER1, OXR1, P2RX4, P2RX7, P2RY1, PABPC1, PACS1, PADI2, PALLD, PALM2AKAP2, PANK1, PAPSS2, PAQR5, PAQR8, PARP1, PARP8, PBX3, PCARE, PCBD1, PCDH12, PCIF1, PCNX1, PCOLCE2, PCSK5, PDE4B, PDE4D, PDE6H, PDE7B, PDGFB, PDGFRB, PDLIM5, PDPK1, PDYN, PEG10, PELI2, PER3, PFDN1, PFDN4, PFKFB4, PFKP, PGBD5, PGGT1B, PGM2, PHACTR3, PHACTR4, PHAF1, PHF3, PHLDA3, PHOX2A, PI4KA, PID1, PIEZO2, PIGU, PIK3C3, PIK3CD, PIK3CG, PIK3R1, PIK3R3, PIK3R5, PIPOX, PITPNC1, PITX2, PKD1L1, PLA2G2F, PLA2G4A, PLA2G5, PLA2R1, PLAAT3, PLCB1, PLCB4, PLEKHG3, PLEKHM2, PLEKHM3, PLIN2, PLPP3, PLPP6, PLXNA2, PLXNC1, PMP2, PNMA8B, PNPLA3, PNPLA6, PNRC1, POC1A, POLD4, POLE4, POLI, POLQ, POM121L12, POMGNT2, POSTN, POU2AF2, POU4F3, POU5F1B, PPARG, PPARGC1B, PPCDC, PPFIA2, PPIF, PPM1M, PPP1R17, PPP1R3G, PPP2CA, PPP2R3A, PPP3R2, PRAG1, PRCP, PRDM1, PRDM13, PRDM14, PREP, PREX1, PRICKLE2, PRKAG2, PRKAR2B, PRKCE, PRLHR, PRPF18, PRPF3, PRR12, PRR16, PRSS12, PRSS3, PRSS37, PRSS41, PRTG, PSD3, PSEN1, PSKH2, PSMA1, PSMC6, PSMD12, PTAFR, PTBP2, PTGER2, PTGES, PTGES3, PTGFR, PTGIS, PTGR2, PTGR3, PTGS1, PTH2R, PTP4A2, PTPN9, PTPRJ, PTPRS, QKI, QSOX1, QTMAN, RAB11FIP5, RAB12, RAB31, RAB37, RAB3D, RAB3GAP2, RAB44, RACGAP1, RAP2B, RAPGEF1, RAPGEF2, RAPGEF6, RASA2, RASA3, RASAL2, RASD2, RASEF, RASGEF1B, RASGRF2, RASSF10, RBBP8, RBL1, RBM19, RBM22, RBM38, RBM43, RBM47, RBMS1, RBP1, RBPJ, RCHY1, RCVRN, RD3L, REEP3, RELCH, RELT, REP15, RFC3, RFLNA, RFPL2, RFT1, RFX2, RFX3, RFX8, RGMA, RGPD3, RGS17, RHBDD2, RHOB, RHOBTB2, RHOD, RHOU, RIBC2, RIC8B, RIN2, RIOX2, RIPK4, RLN3, RMI2, RNASE1, RNASEH2C, RNASEL, RNF11, RNF135, RNF144B, RNF146, RNF19B, RNF217, RNF24, RNF38, RNGTT, RNH1, ROBO2, ROM1, RORB, ROS1, RPAIN, RPE, RPE65, RPF1, RPL10L, RPL13, RPL31, RPS27A, RPS6KA5, RRAS2, RREB1, RRM1, RRP12, RSL24D1, RSPO2, RSPO3, RTTN, RUBCNL, RUFY1, RUFY4, RUNX1, RXRA, RYBP, S100A10, S100A11, S1PR3, SAA1, SAMSN1, SARDH, SCARB1, SCARB2, SCG2, SCGB1A1, SCIMP, SCML4, SCPEP1, SDC4, SDHAF4, SDHB, SDHD, SDSL, SEC11A, SEC62, SEMA3A, SEMA3C, SEMA3D, SEMA3E, SEMA4A, SEMA4D, SEMA4F, SEMA5B, SERPINB10, SERPINB13, SERPINB2, SERPINE2, SERTAD2, SESN3, SETD7, SETX, SGK3, SGMS2, SGSH, SH2D4A, SH3BP5, SH3RF2, SH3TC1, SHH, SHISA2, SHTN1, SIGLEC10, SIGLEC14, SIGLEC16, SIPA1L1, SIRPA, SIRPD, SLA, SLAIN2, SLC13A3, SLC14A1, SLC15A3, SLC16A7, SLC16A9, SLC17A3, SLC18A1, SLC1A3, SLC20A2, SLC22A23, SLC24A4, SLC24A5, SLC25A19, SLC25A37, SLC25A46, SLC28A3, SLC30A6, SLC35B4, SLC36A2, SLC36A4, SLC38A4, SLC39A11, SLC39A8, SLC39A9, SLC44A1, SLC44A2, SLC47A2, SLC49A3, SLC4A7, SLC66A1, SLC6A6, SLC7A11, SLC8A1, SLC9A8, SLC9A9, SLCO4C1, SLITRK6, SLX4IP, SMAD2, SMAD3, SMAD6, SMAD7, SMARCA2, SMCO4, SMCP, SMG6, SMIM20, SMIM23, SMIM30, SMPDL3A, SMYD2, SNN, SNRPE, SNTB1, SNTB2, SNTN, SNX1, SNX10, SNX13, SNX20, SNX29, SNX30, SNX32, SNX9, SOAT1, SOCS1, SORBS2, SORCS1, SORL1, SOS1, SOX30, SOX5, SP3, SP4, SPAG6, SPIDR, SPOCD1, SPOCK1, SPOCK2, SPR, SPRED2, SPRY1, SPRY2, SPTB, SPTLC2, SRGAP1, SRGN, SRI, SSH1, SSR1, SSR3, ST14, ST18, ST3GAL2, ST6GALNAC2, ST6GALNAC5, ST8SIA3, ST8SIA6, STAC, STAG1, STARD13, STARD5, STEAP1, STEAP4, STK10, STK33, STX11, SUCO, SULF1, SULF2, SV2B, SYBU, SYK, SYT10, SYT17, SYT6, SYTL2, TAAR1, TAB2, TACC2, TAF1B, TAFA2, TANC2, TARS1, TAS2R41, TAS2R60, TBATA, TBC1D1, TBC1D5, TBC1D8, TBC1D9, TBC1D9B, TBX3, TBXAS1, TCF12, TCIM, TCP11, TCP11L2, TDRD15, TENM4, TENT2, TEX44, TFB1M, TFCP2L1, TFEC, TFRC, TGFBR1, TGFBR2, TGM2, TGM3, TGOLN2, THAP1, THEM4, THRAP3, THSD7B, THY1, TIAM2, TIFAB, TIMD4, TINAGL1, TLE3, TLNRD1, TLR2, TLR5, TM4SF20, TM4SF4, TMBIM6, TMCC1, TMED10, TMEM100, TMEM121B, TMEM123, TMEM128, TMEM131, TMEM170B, TMEM212, TMEM260, TMEM272, TMEM273, TMEM39A, TMEM45B, TMEM61, TMEM74, TMEM87B, TMIE, TMIGD1, TMOD3, TMT1B, TMTC2, TMX4, TNFAIP2, TNFAIP6, TNFRSF8, TNFSF11, TNFSF8, TNFSF9, TNIK, TNIP3, TNK2, TNPO3, TNR, TOMM6, TOP3B, TOR1AIP2, TOR2A, TP53BP2, TP53RK, TPM1, TPMT, TPP2, TPST1, TRABD2B, TRAK1, TRAK2, TRAPPC12, TREM1, TRERF1, TRIB1, TRIB2, TRIM2, TRIM26, TRIM31, TRIM44, TRIM55, TRIM9, TRIQK, TRPS1, TRPV4, TSGA10, TSLP, TSPAN3, TTLL1, TTYH2, TTYH3, TUBA1C, TUBB4A, TWIST1, TWIST2, TXNDC2, TXNL1, UBC, UBE2E2, UBP1, UBXN2B, UCP3, UGGT1, ULK1, UNC13C, UNC93B1, UPF1, UPF2, UPK3B, UQCRC2, USP10, USP25, USP3, USP36, USP38, USP48, USP6NL, USP7, UST, VAPA, VCAN, VDAC1, VDAC2, VEGFC, VNN1, VOPP1, VPS26A, VPS4B, VPS53, VRK1, VRK2, VSIR, VSNL1, VSTM1, VSX2, VWA8, VWC2, WARS1, WASF1, WDFY1, WDR11, WDR12, WDR25, WDR3, WDR7, WDR86, WDSUB1, WFS1, WIPF1, WIPI2, WNT5B, WNT8A, WWOX, XCL1, XCR1, XKR9, XPO6, XYLT1, YEATS4, YIPF4, YTHDF3, ZBED11, ZBTB10, ZBTB24, ZBTB38, ZBTB4, ZBTB7A, ZCCHC2, ZDHHC7, ZFAND3, ZFAND5, ZFHX3, ZFP36L1, ZFP64, ZFYVE16, ZKSCAN1, ZNF365, ZNF385A, ZNF398, ZNF438, ZNF487, ZNF496, ZNF507, ZNF511, ZNF536, ZNF557, ZNF594, ZNF618, ZNF622, ZNF703, ZNF750, ZNF770, ZNRF2, ZP4, ZPLD1, ZSWIM6, ZZEF1

Column: 41586_2026_10703_MOESM3_ESM.xlsx-ST9-Unnamed_39
Genes (1660): AARSD1, AASDH, ABAT, ABCB4, ABCC1, ABCC6, ABR, ABRA, ABTB2, ACADM, ACE, ACHE, ACKR3, ACP1, ACSM4, ACTN4, ACTR2, ADAM17, ADAM19, ADAM2, ADAM20, ADAM29, ADAM9, ADAMTS20, ADAMTS5, ADAMTSL1, ADAMTSL4, ADAP1, ADCK2, ADCY8, ADCY9, ADGRL4, ADORA3, ADRA2A, ADRB1, ADTRP, AEBP2, AGER, AGFG2, AGK, AGO2, AGPAT4, AGXT2, AHSP, AK5, AKAP13, AKAP7, AKAP8, AKR1B1, AKT3, ALCAM, ALDH3A2, ALDH9A1, ALG10B, ALG5, AMMECR1L, AMN, ANAPC7, ANK3, ANKDD1B, ANKFY1, ANKH, ANKLE2, ANKRD37, ANKRD50, ANKRD55, ANKRD7, ANO3, ANO4, ANO6, ANXA1, AOX1, AP1AR, AP1S3, AP2A2, APAF1, APBA1, APBA2, APBB1, APBB2, APOBEC1, ARFGEF1, ARHGAP12, ARHGAP18, ARHGAP26, ARHGAP31, ARHGAP42, ARHGEF28, ARID1B, ARL5A, ARL5C, ARMC1, ARMC2, ARMH1, ARPC5L, ARSJ, ASAH2, ASAP1, ASCC1, ASF1A, ASTN2, ATF7IP, ATF7IP2, ATG16L1, ATG16L2, ATM, ATP10B, ATP13A1, ATP2A2, ATP5F1B, ATP6V0C, ATP6V0D2, ATP6V1C1, ATP6V1C2, ATP6V1H, ATP9B, ATXN1, AURKB, AVL9, AXDND1, B3GNT3, B4GALT4, BACH1, BAIAP2, BANK1, BARD1, BARX2, BAZ1A, BAZ2B, BBS10, BBS2, BCKDHB, BCL2, BCL2A1, BCL6, BCO1, BDH1, BDP1, BET1, BHLHA15, BIN1, BIRC6, BMP2K, BMP4, BMP5, BOD1L1, BPNT2, BRCA2, BRD1, BRF1, BRMS1L, BTBD7, BTN2A2, C10orf95, C11orf87, C11orf97, C14orf180, C14orf93, C16orf78, C17orf67, C1GALT1, C1QL3, C1orf115, C1orf53, C1orf54, C1orf56, C1orf87, C1orf94, C2, C20orf203, C4BPA, C4orf46, C5orf15, C6orf58, C7orf33, C9orf72, CA1, CA13, CA8, CABCOCO1, CACNA1D, CACNA2D1, CACNB2, CADM1, CADM2, CALN1, CAMK2D, CAMTA1, CAPN13, CAPN8, CAPRIN1, CARD14, CARD18, CARF, CARHSP1, CARM1, CARMIL1, CARS1, CARTPT, CAST, CAVIN3, CCDC112, CCDC146, CCDC149, CCDC177, CCDC50, CCDC57, CCDC71L, CCDC81, CCDC88C, CCDC90B, CCKBR, CCN2, CCNG1, CCNH, CCNY, CCNYL1, CCR6, CCR8, CCT5, CCT8, CD244, CD302, CD36, CD70, CD86, CD8A, CD93, CDC14C, CDC42BPB, CDH2, CDH23, CDH6, CDH7, CDH8, CDH9, CDIN1, CDK13, CDK14, CDK17, CDK5R1, CDKAL1, CDKN2AIP, CDRT4, CDS1, CDYL, CECR2, CEL, CELF2, CENPE, CEP15, CEP350, CEP78, CEP95, CES1, CES5A, CFAP184, CFAP20DC, CFAP97, CFAP97D1, CGAS, CHN2, CHRAC1, CHRDL2, CHRNA6, CHST2, CHSY1, CIMAP1B, CITED2, CKAP4, CLASP2, CLDN23, CLDN5, CLEC11A, CLEC1A, CLEC2A, CLEC3A, CLINT1, CLMP, CLN3, CLOCK, CLSTN2, CLVS1, CMAS, CMIP, CMTM6, CNGA1, CNKSR3, CNTN1, CNTN5, CNTN6, CNTNAP2, COCH, COG3, COL11A1, COL14A1, COL22A1, COL8A1, COLGALT1, COPS8, COQ2, CORO7, COTL1, COX20, CPB2, CPEB2, CPED1, CPLANE1, CPM, CPOX, CPPED1, CPQ, CPSF6, CRABP1, CRBN, CREB3L1, CREB5, CREG1, CSMD3, CSNK1G2, CSNK2A3, CSPG5, CSRNP1, CTBS, CTDSPL2, CTIF, CTLA4, CTNNA3, CTNNB1, CTNND2, CTSB, CTSD, CTSE, CTSH, CTSV, CUX1, CXADR, CXCL11, CXCL8, CXCR4, CXCR5, CXXC5, CYB5R2, CYCS, CYFIP1, CYP51A1, CYP7B1, CYRIA, CYTH1, DAB2IP, DACH1, DAD1, DAGLB, DCAF13, DCD, DCDC1, DCHS2, DCLK2, DCN, DDI1, DDX10, DDX18, DDX47, DEAF1, DEPDC1B, DEPDC5, DEPTOR, DERL1, DHRS12, DHX57, DIAPH1, DIP2A, DIPK1A, DIPK2A, DIXDC1, DKK2, DKKL1, DLG1, DLG2, DLGAP1, DLGAP2, DLK1, DMRT1, DMRT2, DMRTA1, DMRTA2, DNAAF11, DNAH11, DNAH7, DNAI3, DNAJA2, DNAJB6, DNAJC5B, DNM1L, DNMT3B, DOCK10, DOCK2, DOCK5, DOCK8, DOK5, DPF3, DPP10, DPP4, DPP8, DPYSL2, DPYSL3, DRAM1, DRC7, DRC8, DRD5, DRGX, DST, DTNA, DTNBP1, DTX1, DUSP10, DUSP26, DYNC1H1, DYNC1I1, DYNC2I2, DYRK1A, DYTN, E2F7, EBF2, EBLN2, ECHDC1, ECHDC3, ECPAS, EDIL3, EEA1, EEF1A1, EEF1A2, EEF2, EEF2K, EEFSEC, EFEMP1, EFHC1, EFNA5, EGF, EGLN3, EHD2, EID2B, EIF2AK1, EIF3E, EIF3H, EIF4G1, ELK3, ELOVL5, ELP2, EMC2, ENPEP, ENPP2, ENPP4, EP400, EPB41L2, EPB41L3, EPB42, EPC2, EPGN, EPHA1, EPHA2, EPHB1, EPHX3, EPN1, EPS8, EQTN, ERCC3, ERFE, ERO1A, ERO1B, ERRFI1, ESRRG, ETF1, ETV1, ETV5, EVL, EXO1, EXT1, EYA3, F3, FABP7, FADS2, FAM107B, FAM114A2, FAM133B, FAM135B, FAM151A, FAM178B, FAM184A, FAM209B, FAM20A, FAM20C, FAM220A, FAM241A, FAM50B, FAR1, FARP2, FAT2, FBP1, FBXL17, FBXO11, FBXW7, FCN2, FCRL5, FDFT1, FEM1C, FGD4, FGFBP3, FGFR2, FGL1, FGL2, FHIP2A, FIG4, FIGN, FIGNL1, FLI1, FLNB, FLT3, FMC1, FMN1, FNBP4, FNDC1, FNDC3B, FNIP2, FOXA1, FOXC1, FOXK1, FOXN1, FOXN3, FOXN4, FOXP1, FOXP2, FOXRED2, FSCB, FSTL5, FTL, FXN, FYTTD1, FZD1, GABBR1, GABRA4, GABRG2, GAD2, GADD45B, GAK, GALC, GALNT5, GALNT7, GALNTL6, GALR1, GAN, GAP43, GARIN1B, GAS1, GAS7, GATA2, GC, GCFC2, GCLC, GCM1, GCSAML, GFI1, GFI1B, GFRA4, GFRAL, GGA1, GGA2, GGCX, GIMD1, GIN1, GIPR, GLE1, GLI4, GLIS1, GLMP, GLYATL1, GMDS, GMPS, GNA12, GNA13, GNA14, GNB2, GNG4, GNPDA1, GNPDA2, GNPNAT1, GOLGA4, GOLGA6L7, GOLGA8M, GORAB, GPAM, GPATCH2L, GPC5, GPIHBP1, GPNMB, GPR137B, GPR146, GPR15LG, GPR31, GPR63, GPR85, GPR88, GRB10, GRIK4, GRIN2D, GRXCR1, GSC2, GSK3B, GTF2E1, GTF2E2, GTF2I, GTF2IRD1, GTSF1L, GUCY1A2, GUSB, GXYLT1, GYPA, H1-2, HADHA, HADHB, HAND1, HBP1, HCK, HDAC5, HDDC2, HEATR3, HECA, HECTD1, HELT, HELZ, HGSNAT, HHIP, HIBCH, HINT1, HK2, HLCS, HMBOX1, HMGN4, HMHB1, HMX2, HMX3, HNMT, HNRNPLL, HNRNPU, HOMER1, HOOK3, HS3ST5, HS6ST1, HSBP1, HSF2, HSPB1, HSPG2, HTR1F, HYAL4, HYCC2, HYPK, ICA1L, ICAM3, IDO2, IFI6, IFNAR2, IFNGR2, IGF1, IGF2BP3, IGF2R, IGFBP2, IKBKB, IKZF1, IL12A, IL19, IL1RAP, IL23A, IL31RA, IL37, IMPA1, IMPG1, IMPG2, ING5, INKA2, INPP4B, INPP5A, INPP5F, INSIG2, INSM1, INTU, IPCEF1, IQGAP2, IRX1, IRX6, ISG20, ITPA, ITPKA, ITPRID1, JADE1, JARID2, JCAD, JMJD1C, JMY, KAT8, KBTBD11, KBTBD8, KCNA1, KCNA4, KCNC3, KCNF1, KCNG1, KCNJ3, KCNK1, KCNK10, KCNK12, KCNK9, KCNMB4, KCNN2, KCNQ3, KCTD12, KCTD3, KCTD7, KDELR1, KDM2B, KDM8, KHDRBS2, KIAA0232, KIAA0319, KIAA0513, KIAA0825, KICS2, KIF16B, KIF1B, KIF23, KIF26B, KIF4B, KIF5B, KIF6, KITLG, KIZ, KLF4, KLF6, KLHDC7B, KLHL29, KLHL38, KLHL40, KLHL8, KPNA6, KRR1, KRT222, KRT8, KRT80, LAIR1, LAMC2, LAMP5, LANCL2, LAP3, LAPTM5, LARGE2, LAT2, LATS1, LCAT, LCLAT1, LDLR, LEKR1, LEPROTL1, LGSN, LHX8, LHX9, LIAT1, LIF, LIFR, LILRB4, LIMCH1, LIMS1, LIPG, LIPT2, LIX1, LMNA, LMNB1, LONRF1, LPO, LPP, LRBA, LRFN5, LRIG1, LRP1B, LRPPRC, LRRC10, LRRC32, LRRC3B, LRRC4C, LRRC52, LRRC70, LRRC8C, LRRCC1, LRRFIP1, LRRK2, LRRN1, LRRN3, LRRTM3, LRTM1, LRTM2, LSM3, LTA4H, LTBP1, LTC4S, LY6H, LY96, LYN, LYPD6B, LYPLAL1, LYRM2, LYZ, MAD1L1, MAD2L1, MAF, MAFG, MANBA, MANF, MAP1LC3C, MAP2, MAP3K13, MAP6D1, MAPK1, MARCKS, MARK1, MAST4, MB21D2, MBL2, MBNL1, MC2R, MC4R, MCF2L2, MCFD2, MCM3, MCMDC2, MCOLN2, MCU, MDH2, ME3, MECOM, MED10, MEF2C, MEGF11, METTL14, METTL21C, METTL27, METTL4, MEX3B, MFF, MFSD8, MGARP, MGAT5, MGME1, MICAL1, MICAL2, MIF4GD, MKI67, MLEC, MLIP, MLKL, MLLT1, MLLT10, MMADHC, MMP14, MMP28, MMS22L, MN1, MOCS3, MOGAT1, MON1B, MPHOSPH6, MPPE1, MRAS, MRC2, MRNIP, MROH8, MRPL1, MRPL13, MRPL15, MRPL21, MRPS23, MRPS30, MS4A4A, MS4A6A, MSANTD1, MSRB2, MT1E, MTDH, MTO1, MTURN, MTUS1, MTUS2, MUC1, MUC15, MUSK, MXI1, MYB, MYCBP2, MYL12B, MYLK3, MYO10, MYO5A, MYO5C, MYOF, MYOM1, MYOM2, MYSM1, N4BP2L1, NAA16, NABP1, NACC2, NAGK, NAMPT, NAP1L1, NARS2, NAT16, NCAPG2, NCF2, NCOA2, NCOA3, NCOR2, NDNF, NDUFA12, NDUFB9, NDUFC1, NDUFV2, NEB, NEDD4L, NEDD9, NEFL, NEMF, NFATC1, NFIL3, NFKB1, NHLH1, NIBAN1, NICN1, NINJ2, NINL, NKAIN3, NKPD1, NKX3-1, NKX6-1, NKX6-3, NLRP3, NME5, NNMT, NOBOX, NOC3L, NOCT, NOL12, NOMO2, NOMO3, NOX3, NPAS2, NPC1, NPFFR1, NPFFR2, NPVF, NPW, NPY, NR1H2, NR1H3, NR3C1, NRBF2, NRXN1, NSUN7, NT5E, NTM, NTMT1, NTRK2, NUAK1, NUS1, NXNL2, NXPH1, NYAP2, OCA2, OIT3, OLFM3, ONECUT2, OPRM1, OR11G2, OR2B11, OR4E2, OR52J3, OR5H15, OR9Q1, OSBP2, OSBPL1A, OSTN, OTOF, OTOL1, OTOR, OTOS, OTUD1, OTUD4, OTULINL, OVCH1, OXA1L, OXR1, OXTR, P2RX3, P2RY13, PABPC1, PACC1, PACRGL, PADI2, PAG1, PAK5, PAPPA2, PARL, PARM1, PARP8, PARVG, PBK, PCIF1, PCM1, PCNX2, PDE3A, PDE4B, PDE7A, PDGFB, PDIA6, PDLIM5, PDLIM7, PDP1, PDPK1, PDYN, PDZRN3, PEX5L, PFDN1, PFKP, PFN2, PGAM1, PGBD5, PGGT1B, PHACTR3, PHF3, PHLDA1, PHLDA3, PHYKPL, PID1, PIEZO2, PIK3AP1, PIK3C2B, PIK3CG, PIP, PIP4K2A, PIP4P2, PISD, PITPNC1, PITX2, PIWIL4, PKD1L1, PKIB, PLA2G2F, PLA2G4A, PLA2R1, PLAC8, PLAG1, PLAGL1, PLBD1, PLCD1, PLD5, PLD6, PLEKHA1, PLEKHA7, PLEKHF2, PLK2, PLN, PLOD2, PLPPR1, PLXDC1, PLXNA2, PMP2, PNLDC1, PNLIPRP3, PNOC, POFUT3, POLB, POLE4, POLQ, POMK, POPDC1, POPDC3, POU4F3, PPARD, PPARG, PPARGC1B, PPM1B, PPM1M, PPP1CB, PPP1R12B, PPP1R17, PPP1R27, PPP1R3A, PPP1R3G, PPP2CB, PPP2R1B, PPP2R2A, PPP2R3A, PPP4R1, PPP6R2, PRAG1, PRCC, PRDM1, PRDM9, PRDX3, PREP, PREX1, PRG4, PRKCE, PRKD1, PRKDC, PRL, PRLHR, PRMT6, PRPF18, PRR14L, PRR16, PRRC2C, PRSS1, PRSS12, PRSS8, PSCA, PSD3, PSMA1, PSMB1, PTBP2, PTCHD4, PTDSS1, PTGER4, PTH2R, PTK2, PTOV1, PTPN3, PTPRB, PTPRC, PTPRJ, PTPRQ, PUM2, PVRIG, PWP2, PWWP2B, PXDN, PYGB, PYGL, PYGO1, QKI, QSOX2, QTRT2, RAB11FIP1, RAB11FIP4, RAB27A, RAB31, RAB3D, RAB3GAP2, RAB43, RAB44, RABEP2, RAD51AP2, RAD51B, RALYL, RAPGEF2, RAPGEF6, RASA3, RASEF, RASGEF1B, RASSF10, RAVER1, RB1CC1, RBBP6, RBBP8, RBL1, RBM39, RBM43, RBM47, RBMS3, RBP1, RBPJ, RCN3, REEP1, REEP3, RELT, RERGL, RESP18, RFK, RFLNA, RFPL4B, RFX3, RFX6, RFX8, RGMA, RGMB, RGS17, RHOBTB2, RIMS1, RIMS2, RIN2, RIOK2, RIOX2, RMI1, RNASEH2C, RND3, RNF133, RNF135, RNF138, RNF146, RNF150, RNF19A, RNF19B, RNF20, RNF4, RNGTT, RNH1, ROBO2, ROS1, RPE, RPL10L, RPL13, RPL27, RPRM, RPS13, RPS27A, RPS29, RPS6KA2, RREB1, RRP1B, RSPO2, RTN4, RTTN, RUFY1, RUFY3, RUMY3, RXFP1, RXRA, RYBP, SACK1G, SAMHD1, SART3, SASH1, SATB1, SBSPON, SCARA5, SCARB1, SCG2, SCHIP1, SCML4, SCN1A, SCN7A, SCN9A, SCOC, SDC2, SDHAF3, SDHAF4, SDR39U1, SEC11A, SEC23A, SEC23B, SEL1L3, SEMA3A, SEMA3D, SEMA4A, SEMA4F, SEMA5B, SENP6, SERPINE2, SERPINI1, SERPINI2, SESN2, SESN3, SETD7, SETX, SF3B4, SFRP1, SFRP2, SFT2D3, SGCD, SGMS1, SGSM3, SH2D4A, SH3BP5L, SH3GL2, SH3RF2, SH3TC1, SHCBP1L, SHH, SHISA2, SHTN1, SIAH1, SIGLEC7, SIM1, SIN3A, SIPA1L1, SIRAL2, SIX1, SKA1, SLA, SLAMF6, SLC15A4, SLC20A2, SLC24A3, SLC25A19, SLC25A37, SLC25A38, SLC25A46, SLC25A52, SLC2A9, SLC33A1, SLC35B4, SLC36A2, SLC37A2, SLC38A11, SLC38A6, SLC38A9, SLC39A10, SLC39A11, SLC40A1, SLC41A2, SLC45A4, SLC46A1, SLC47A2, SLC49A3, SLC4A10, SLC51A, SLC5A8, SLC66A1, SLC75A1, SLC7A11, SLC7A14, SLC8A1, SLC8B1, SLCO4C1, SLIT3, SLITRK1, SLITRK6, SLN, SMARCA2, SMC6, SMIM14, SMIM20, SMIM23, SMIM29, SMIM30, SMLR1, SMPDL3A, SMU1, SMYD3, SNAI2, SNAP25, SNAP91, SNAPC4, SNN, SNRPA, SNTN, SNUPN, SNW1, SNX1, SNX13, SNX19, SNX32, SNX7, SORCS1, SORL1, SOS1, SP3, SPATA13, SPATA17, SPATA2, SPATA31F1, SPATS1, SPCS3, SPHK2, SPIDR, SPINK9, SPMIP2, SPNS2, SPOCK3, SPON2, SPP2, SPPL3, SPR, SPRR2D, SPTB, SPTBN1, SREK1, SRPK2, SS18, ST18, ST3GAL2, ST6GALNAC5, ST8SIA1, ST8SIA3, ST8SIA4, STAC, STAT5A, STEAP1, STEAP4, STIM2, STIMATE-MUSTN1, STK17A, STK24, STK3, STK39, STMND1, STX12, STX18, STX6, STXBP2, SUCLG2, SULF1, SUMF1, SURF1, SUZ12, SV2C, SVIL, SYCP2L, SYF2, SYK, SYNC, SYNCRIP, SYNE2, SYNE3, SYNGR2, SYNPO2L, SYT10, SYT17, TAAR1, TAB2, TAF1B, TAFA1, TAFA4, TAGLN, TANC2, TAS2R60, TBC1D1, TBC1D12, TBC1D14, TBC1D9, TBC1D9B, TBCE, TBX20, TBX3, TBXAS1, TBXT, TCAF1, TCF25, TCF3, TCIM, TCP11L2, TDRD15, TDRD3, TEC, TECRL, TENM4, TERF1, TERF2IP, TESPA1, TEX44, TFB1M, TFCP2L1, TFEC, TFF3, TGFBRAP1, TGOLN2, THAP1, THBS1, THSD7B, TIMD4, TIMP2, TKTL2, TLCD4, TLCD4-RWDD3, TLDC2, TLR2, TM4SF20, TM4SF5, TMBIM6, TMCC2, TMEM121B, TMEM154, TMEM163, TMEM170A, TMEM170B, TMEM181, TMEM184B, TMEM200C, TMEM212, TMEM215, TMEM229B, TMEM240, TMEM244, TMEM263, TMEM33, TMEM39A, TMEM45A, TMEM61, TMEM74, TMPRSS11D, TMT1B, TMX3, TNFSF9, TNIP3, TNPO3, TNR, TNRC6B, TNS3, TOM1L1, TOP3B, TOR1AIP2, TOR2A, TP53BP2, TP63, TPM1, TPO, TPPP3, TPRA1, TRAF1, TRAP1, TRAPPC9, TRDMT1, TRERF1, TRIB1, TRIM2, TRIM35, TRIM55, TRIM8, TRIO, TRPC6, TRPM4, TRPM8, TRPS1, TSHB, TSHZ2, TSNARE1, TSPAN15, TSPAN2, TSPYL5, TTC14, TTC34, TTC39C, TTC7B, TTLL1, TUBA1C, TWIST1, TXK, TXNIP, UBAP1, UBC, UBE2E1, UBE2S, UBE2V1, UBE2W, UBP1, UCK2, UFSP1, UGT8, UNC93B1, UPF1, UPF2, USP10, USP24, USP3, USP32, USP38, USP47, UTP20, UTRN, UTS2, UVRAG, VAC14, VAMP4, VAMP5, VAPA, VAV3, VEGFC, VGF, VGLL2, VKORC1L1, VNN2, VPS13B, VPS37C, VPS4B, VPS53, VWA3B, VWA5B1, VWA8, VWC2, VWDE, VXN, WAPL, WDR17, WDR25, WDR35, WIPI2, WNT11, WNT16, WNT8A, WRNIP1, WSCD2, WT1, WWC1, WWOX, XKR9, XRCC2, XYLT1, YAP1, YWHAZ, ZBED6, ZBTB10, ZBTB38, ZBTB9, ZC3H13, ZC3H14, ZC3H15, ZC3HAV1, ZCCHC2, ZCWPW2, ZDHHC19, ZEB1, ZFAND2A, ZFP30, ZFR, ZFTA, ZHX2, ZHX3, ZKSCAN3, ZMAT3, ZMAT4, ZMIZ1, ZMYM1, ZMYM4, ZNF143, ZNF256, ZNF329, ZNF331, ZNF347, ZNF365, ZNF407, ZNF451, ZNF471, ZNF487, ZNF492, ZNF511, ZNF516, ZNF521, ZNF557, ZNF568, ZNF607, ZNF608, ZNF618, ZNF622, ZNF625, ZNF682, ZNF730, ZNF750, ZNF761, ZNF787, ZP4, ZPLD1, ZSCAN18, ZSWIM7, ZZEF1
